Source: Rummagene, which extracts columns of genes from supplementary tables. Genes are given as human symbols even where the study used another organism, and not in the table's order.

Genes (43): ABCD1, ABCD2, ABCD3, ACAA1, ACACA, ACOT1, ACOX1, ACOX2, ACOX3, ACSL1, ACSL3, ACSL4, ACSL5, ACSL6, AGPS, CAT, CH25H, CRAT, CROT, CYP27A1, CYP39A1, DNM1L, EHHADH, ELOVL1, ELOVL2, ELOVL4, ELOVL5, ELOVL6, ELOVL7, FAR1, FASN, GNPAT, GPX1, HSD17B4, HSD3B7, PEX14, PPARA, PPARD, PPARG, PPARGC1A, SCD, SCD5, SCP2
Column: NAN-47-544-s001.docx-0-Gene
Caption: Table S1  Click here for additional data file

Paper: PMC8248144
